Paper: PMC6141220
Source: Rummagene, which extracts columns of genes from supplementary tables. Genes are given as human symbols even where the study used another organism, and not in the table's order.

Column: evy167.nxml--Supplementary_Figure
Caption: 8 were previously reported as HGT events in Picochlorum SE3 (Foflonker et al. 2015) (**table 3**)  Overview of All Detected HGT GenesS10S11S12S13S14S15S16S17S18S19S20S21S22S23S24S25S26S27S28S29S30S31S32S33S34S35
Genes (17): FAU, HTR1E, RPS13, RPS15, RPS16, RPS17, RPS18, RPS19, RPS20, RPS21, RPS23, RPS24, RPS25, RPS26, RPS27, RPS28, RPS29
